Paper: PMC6331754
Source: Rummagene, which extracts columns of genes from supplementary tables. Genes are given as human symbols even where the study used another organism, and not in the table's order.

Column: fsoa-05-359-s2.docx-1-Antibody
Caption: Click here for additional data file
Genes (6): CANX, CD63, CD81, CD9, FLOT1, TSG101
